Paper: PMC4304173
Gene lists read by software from the paper's tables and supplementary files (Rummagene). Names were converted to human gene symbols, whatever the organism studied; row order is not kept.

Column: 12920_2014_63_MOESM2_ESM.pdf-0-Gene_symbol
Genes (38): ADAMTS1 ALAS1 APOC1 APOC2 APOE ASAP2 ATP6V0D2 BACH1 BST2 C5orf46 CBS CD46 CDA CDKL1 CDYL2 CERKL CES3 CGA CLCA1 CLEC12A CLEC2B CMBL COL6A5 COL6A6 CRTC1 CSRNP1 CXCL3 CXCL5 DCK DICER1 DLGAP3 DRD4 DYRK1A ERG ETS2 FAM78B FCER1A FLACC1

Column: 12920_2014_63_MOESM2_ESM.pdf-1-FSIP2
Genes (42): GABPA GATA1 GATA2 GBP5 GHRH GNG11 GP1BA GPR171 GSAP GUCY1A1 GUCY1B1 GYPA GYPB GYPE H3-4 HBG1 HBG2 HDC IFI27 IGF1R ILDR1 ITGA2B ITGA4 ITGAL ITGB3 KIT KLRB1 KLRF1 LBX1 LRRN1 MAP3K10 MAP9 MARCHF2 MED12L MPL MPV17L MT1E MTOR MYCN NCOR2 NECAB1 NEXMIF

Column: 12920_2014_63_MOESM2_ESM.pdf-2-NR2F2-AS1
Genes (43): OLFM4 OPHN1 OR10A4 OR10A5 OTUD6B P2RY13 PDE6C PF4 PF4V1 PIF1 PPBP PPP1R3B PRAME PRF1 PTGS2 PTPN12 PTPRO RHOBTB1 RPS12 RUNX1 S100A12 S100A8 S100A9 SCD5 SCGB3A2 SLC35D4 SLFNL1 SLITRK6 SMOX SOD1 SON SOSTDC1 SPATA1 SPINK2 SPINK7 SPRR4 SPSB4 SPTLC3 ST18 TAL1 TEK TERT TMEFF2

Column: 12920_2014_63_MOESM2_ESM.pdf-3-TNFSF14
Genes (8): TOP3B TPSG1 TRIB1 TSPAN10 VIPR2 ZNF445 ZNF521 ZNF587B

Column: 12920_2014_Article_63.pdf-24-Gene
Genes (38): ADAMTS1 APOC1 APOC2 APOE BACH1 BST2 CDA DICER1 DYRK1A ERG ETS2 FCER1A GABPA GATA1 GP1BA GYPA GYPB GYPE HBG1 HBG2 HDC IGF1R ITGA2B ITGAL ITGB3 KIT MPL MTOR MYCN PF4 PPBP PRAME RUNX1 SMOX SOD1 SON ST18 TAL1
